Gene lists read by software from the paper's tables and supplementary files (Rummagene). Names were converted to human gene symbols, whatever the organism studied; row order is not kept.

Genes (1450): AARS1, ABCC1, ABCE1, ABHD11, ABHD12, ABHD14B, ABI1, ACAA1, ACAA2, ACADVL, ACAT1, ACAT2, ACIN1, ACLY, ACO1, ACO2, ACOT13, ACOT7, ACP1, ACSL3, ACTG1, ACTN1, ACTN2, ACTN4, ACTR2, ACTR3, ADAR, ADD1, ADD3, ADH5, ADK, ADSL, ADSS2, AFAP1L2, AGA, AGFG1, AGPS, AHCTF1, AHCY, AHNAK, AHNAK2, AIFM1, AIMP1, AIMP2, AIP, AK1, AK2, AK3, AK4, AKAP12, AKR1A1, AKR1B1, AKR7A2, ALAD, ALCAM, ALDH18A1, ALDH1A1, ALDH1A3, ALDH2, ALDH3A2, ALDH4A1, ALDH9A1, ALDOA, ALDOC, ALYREF, ANK3, ANKFY1, ANLN, ANP32A, ANP32B, ANXA1, ANXA11, ANXA3, ANXA4, ANXA5, ANXA6, ANXA7, AP2B1, AP2M1, AP3B1, AP3D1, AP3S1, APEX1, APOL2, APP, APRT, ARCN1, ARF4, ARHGAP1, ARHGDIA, ARL6IP5, ARL8B, ARMCX3, ARPC1B, ARPC2, ARPC3, ARSB, ASAH1, ASAP1, ASPH, ATG3, ATIC, ATL3, ATP13A1, ATP1A1, ATP1B3, ATP2A2, ATP2B4, ATP5F1A, ATP5F1B, ATP5F1C, ATP5IF1, ATP5ME, ATP5MF, ATP5PB, ATP5PD, ATP5PO, ATP6V0A1, ATP6V1A, ATP6V1B2, ATP6V1C1, ATP6V1D, ATP6V1E1, ATP6V1G1, ATP6V1H, ATXN2, ATXN2L, B2M, BAG2, BASP1, BAX, BCAP29, BCAP31, BCLAF1, BID, BIN1, BLVRA, BLVRB, BPGM, BPNT1, BTF3, BTF3L4, BUB3, BZW1, BZW2, C1QBP, C1orf198, CA2, CACNA2D1, CACYBP, CAD, CADM4, CALB2, CALD1, CALR, CALU, CAMK2D, CAND1, CANX, CAP1, CAPG, CAPN2, CAPN5, CAPNS1, CAPRIN1, CAPS, CAPZA1, CAPZA2, CAPZB, CAST, CAT, CAV1, CAVIN1, CAVIN3, CBR1, CBX3, CBX5, CC2D1B, CCAR1, CCAR2, CCDC124, CCDC50, CCDC9B, CCN2, CCT2, CCT3, CCT4, CCT5, CCT6A, CCT7, CCT8, CD276, CD44, CD59, CDC37, CDC42, CDH19, CDH2, CDIPT, CDKN2A, CDV3, CEP170, CERT1, CFAP44, CFL1, CFL2, CHCHD3, CHD5, CHMP2A, CHMP2B, CHMP4B, CHTOP, CIRBP, CKAP4, CKAP5, CKB, CLASP1, CLASP2, CLIC1, CLIC4, CLIP1, CLIP2, CLMN, CLPP, CLTA, CLTC, CMC1, CMPK1, CNBP, CNDP2, CNN1, CNN2, CNN3, CNNM1, CNOT1, CNOT12, CNP, CNPY2, COL11A1, COL12A1, COL14A1, COL18A1, COL1A1, COL1A2, COL3A1, COL4A1, COL4A2, COL5A1, COL5A2, COL5A3, COL6A1, COL7A1, COLGALT1, COMT, COPA, COPB1, COPB2, COPG1, COPS3, COPS4, COPS8, COPZ1, CORO1B, CORO1C, COTL1, COX4I1, COX5A, COX5B, CPA4, CPD, CPNE3, CPSF6, CPT1A, CRIP2, CRK, CRLF1, CRTAP, CRYAB, CRYZ, CS, CSDE1, CSE1L, CSPG4, CSRP1, CSRP2, CSTB, CTNNA1, CTNNA2, CTNNB1, CTNND1, CTPS1, CTSA, CTSB, CTSC, CTSD, CTSZ, CTTN, CYB5R1, CYB5R2, CYB5R3, CYCS, CYGB, DAG1, DBI, DBN1, DBNL, DCBLD2, DCPS, DCTN2, DCTN3, DDAH1, DDAH2, DDB1, DDOST, DDRGK1, DDX1, DDX17, DDX19A, DDX42, DDX5, DDX6, DECR1, DEK, DHCR24, DHCR7, DHX15, DHX30, DHX9, DIABLO, DIP2B, DKK3, DLD, DLST, DMD, DMTN, DNAJB1, DNAJB11, DNAJB4, DNAJC13, DNAJC8, DNMT1, DOCK7, DPP3, DPYSL2, DPYSL3, DRG1, DSP, DST, DSTN, DTD1, DTYMK, DUSP3, DUT, DYNC1H1, DYNC1I2, DYNC1LI1, DYNC1LI2, EBP, ECE1, ECH1, ECHDC1, ECHS1, ECI2, ECPAS, EDC4, EDF1, EDIL3, EEA1, EEF1B2, EEF1D, EEF1E1, EEF1G, EEF2, EFTUD2, EHBP1, EHD1, EHD2, EHD4, EIF2A, EIF2S1, EIF2S2, EIF3A, EIF3B, EIF3D, EIF3G, EIF3I, EIF3K, EIF4A1, EIF4A2, EIF4B, EIF4G1, EIF4G2, EIF4G3, EIF4H, EIF5, EIF5B, EIF6, ELAVL1, ELOB, EMC1, EMD, EML4, ENAH, ENDOD1, ENO1, ENO2, EPB41L2, EPB41L3, EPHA2, EPRS1, EPS15, ERGIC1, ERH, ERO1A, ERP29, ERP44, ESD, ESYT1, ESYT2, ETFA, ETFB, ETHE1, EZR, FABP3, FABP5, FAF2, FAHD1, FAHD2A, FAM107B, FAM120A, FAM3C, FARSA, FARSB, FASN, FAU, FBLN2, FBN1, FDPS, FERMT2, FGL2, FH, FIS1, FKBP10, FKBP15, FKBP1A, FKBP2, FKBP3, FKBP4, FKBP7, FLII, FLNA, FLNB, FLNC, FMN2, FMNL3, FN1, FSCN1, FSTL1, FTH1, FTL, FUBP1, FUBP3, FUNDC2, FUS, FXR1, FYCO1, G3BP1, G3BP2, G6PD, GAK, GALK1, GALNT2, GANAB, GAP43, GAPDH, GAPVD1, GAS7, GATD3, GATM, GBE1, GBF1, GBP1, GCN1, GDI1, GDI2, GET3, GFRA2, GGH, GIGYF2, GIPC1, GLG1, GLIPR2, GLO1, GLOD4, GLS, GLTP, GLUD1, GMDS, GMPPA, GMPPB, GMPS, GNAI2, GNB2, GNPDA1, GNS, GOLGA2, GOLGA3, GOLGA4, GOLGB1, GOLIM4, GORASP2, GOT1, GOT2, GPC1, GPI, GPX1, GPX8, GRHPR, GRPEL1, GSR, GSS, GSTK1, GSTM2, GSTM3, GSTO1, GSTP1, GTF2F2, GUK1, H1-0, H1-10, H1-2, H1-3, H1-4, H1-5, H2BC15, H2BC3, H4C1, HADH, HADHA, HADHB, HAGH, HARS1, HCFC1, HDGF, HDGFL2, HDLBP, HEBP1, HECTD1, HEXB, HIBADH, HIBCH, HIGD1A, HINT1, HK1, HLA-A, HLA-B, HLA-C, HLA-DPB1, HLA-DRA, HLA-DRB1, HM13, HMGB2, HMGB3, HMGCL, HMGCS1, HNRNPA0, HNRNPA1, HNRNPA2B1, HNRNPA3, HNRNPAB, HNRNPC, HNRNPD, HNRNPDL, HNRNPF, HNRNPH1, HNRNPH3, HNRNPK, HNRNPL, HNRNPM, HNRNPU, HNRNPUL1, HP1BP3, HS1BP3, HSD17B10, HSD17B12, HSD17B4, HSDL2, HSP90AA1, HSP90B1, HSPA12A, HSPA1A, HSPA2, HSPA4, HSPA5, HSPA8, HSPA9, HSPB1, HSPB2, HSPD1, HSPE1, HSPG2, HSPH1, HUWE1, HYOU1, IARS1, ICAM1, IDH1, IDH2, IDH3A, IDH3B, IDI1, IFIH1, IFIT1, IFIT2, IGF2R, IGFBP2, IGFBP3, IGFBP7, IKBIP, ILF2, ILF3, IMMT, IMPA1, IMPDH2, INF2, INPP5F, INPPL1, IPO5, IPO7, IQGAP1, IRGQ, ISG15, ISYNA1, ITGA1, ITGA2, ITGA3, ITGA5, ITGA6, ITGAV, ITGB1, ITGB5, ITPK1, ITPR3, ITPRID2, ITSN2, IVD, KARS1, KCTD12, KHDRBS1, KHSRP, KIF13B, KIF1A, KIF5B, KLC1, KPNA2, KPNA4, KPNB1, KRT1, KRT13, KRT2, KRT9, KTN1, L1CAM, L3HYPDH, LAMA4, LAMA5, LAMB1, LAMB2, LAMC1, LAMP1, LAP3, LARP1, LARS1, LASP1, LCP1, LDHA, LDHB, LETM1, LGALS1, LGALS3, LIMA1, LIMCH1, LLGL1, LMAN1, LMAN2, LMNA, LMNB1, LMNB2, LMO7, LMOD1, LNPEP, LONP1, LOXL2, LPCAT2, LPP, LRP1, LRPAP1, LRPPRC, LRRC47, LRRC59, LRRFIP1, LSM12, LTA4H, LUC7L2, M6PR, MACF1, MACROH2A1, MAGED2, MANF, MAP1A, MAP1B, MAP2K1, MAP2K2, MAP4, MAP4K4, MAP7D1, MAPK1, MAPK3, MAPRE1, MAPRE2, MARCKS, MARCKSL1, MAT2A, MATR3, MBOAT7, MBP, MCAM, MCM2, MDH1, MDH2, ME2, MELTF, MESD, MIA3, MICAL1, MIF, MLEC, MMAB, MMP14, MOGS, MPDZ, MPRIP, MPZ, MRPL48, MRPS28, MSN, MT-CO2, MTA2, MTAP, MTCH2, MTDH, MTHFD1, MTPN, MVP, MYDGF, MYG1, MYH10, MYH14, MYH9, MYL6, MYLK, MYO18A, MYO1C, MYO1E, MYO5A, MYO9B, MYOF, NAA10, NAA50, NACA, NAGK, NANS, NAP1L1, NAP1L4, NAPA, NARS1, NASP, NCAM1, NCEH1, NCKAP1, NDRG1, NDUFB4, NDUFS1, NDUFS3, NDUFS6, NEFL, NEFM, NENF, NES, NGFR, NIBAN1, NIBAN2, NID1, NID2, NIPSNAP2, NIT2, NNMT, NNT, NONO, NPC2, NPEPPS, NPLOC4, NPM1, NPR3, NQO1, NRDC, NRP2, NSDHL, NSF, NSFL1C, NT5E, NTN4, NUCB1, NUCB2, NUCKS1, NUCLEOLIN, NUDC, NUDCD2, NUDT21, NUDT5, NUDT9, NUMA1, NUP153, NUP155, NUP214, NUTF2, OAT, OCIAD2, OGDH, OLA1, OPTN, OSBPL3, OSTF1, OTUB1, OXCT1, OXSR1, P3H1, P4HA1, P4HA2, P4HB, PA2G4, PABPC1, PABPC4, PABPN1, PACSIN2, PAFAH1B1, PAFAH1B2, PAFAH1B3, PAICS, PAK2, PALLD, PALM2AKAP2, PAPSS2, PARK7, PARP1, PARP4, PARVA, PAWR, PBXIP1, PC, PCBP1, PCDH1, PCMT1, PCNA, PCNP, PCYOX1, PDAP1, PDCD6IP, PDE1C, PDGFRB, PDHA1, PDHB, PDIA3, PDIA4, PDIA6, PDLIM1, PDLIM2, PDLIM3, PDLIM4, PDLIM5, PDLIM7, PDS5A, PDXDC1, PDXK, PDZRN3, PEA15, PEBP1, PEPD, PFAS, PFKL, PFKP, PFN1, PFN2, PGD, PGK1, PGLS, PGM1, PGM3, PGRMC1, PGRMC2, PHB1, PHB2, PHGDH, PHLDB1, PHPT1, PICALM, PIN1, PITHD1, PITPNA, PITPNB, PKM, PLBD2, PLCB3, PLEC, PLIN3, PLOD1, PLOD2, PLOD3, PLP1, PLS3, PLXNB3, PMPCA, PNP, POLR2A, POLR2B, PON2, PPA1, PPFIA1, PPIA, PPIB, PPID, PPIF, PPIL1, PPM1G, PPP1CA, PPP1CB, PPP1CC, PPP1R12A, PPP1R14B, PPP1R18, PPP1R7, PPP2R1A, PPP2R2A, PPT1, PRAF2, PRCP, PRDX1, PRDX2, PRDX3, PRDX4, PRDX5, PRDX6, PREX1, PRKAR1A, PRKAR2A, PRKCSH, PRKDC, PRNP, PRPF40A, PRPF8, PRPS1, PRPSAP1, PRRC2A, PRRC2C, PRUNE2, PSAP, PSAT1, PSMA1, PSMA2, PSMA3, PSMA4, PSMA5, PSMA6, PSMA7, PSMB1, PSMB10, PSMB2, PSMB3, PSMB4, PSMB5, PSMB6, PSMB7, PSMB8, PSMC1, PSMC2, PSMC3, PSMC4, PSMC5, PSMC6, PSMD1, PSMD10, PSMD11, PSMD12, PSMD13, PSMD14, PSMD2, PSMD3, PSMD4, PSMD6, PSMD7, PSMD9, PSME1, PSME2, PSME3, PTBP1, PTGES3, PTGIS, PTGR1, PTMA, PTMS, PTPN11, PTPN23, PTPRS, PTX3, PUF60, PURA, PVR, PXN, PYGB, PYGL, PYM1, QDPR, QKI, QPCTL, QPRT, RAB10, RAB13, RAB14, RAB18, RAB1A, RAB21, RAB2A, RAB32, RAB34, RAB3GAP1, RAB5A, RAB5B, RAB5C, RAB6A, RAB7A, RAB8A, RAB8B, RABAC1, RACK1, RAD50, RAI14, RALA, RALY, RAN, RANBP1, RANBP2, RANGAP1, RAP1GDS1, RARS1, RBBP4, RBBP7, RBM14, RBM3, RBM39, RBM8A, RBMX, RCN1, RCN2, RCN3, RDX, REEP5, RENBP, REXO2, RHOA, RHOB, RHOC, RHOG, RIC8A, RMDN1, RNF181, RNF213, RNH1, RNPEP, RO60, ROCK1, ROCK2, RPE, RPL10, RPL10A, RPL11, RPL12, RPL13, RPL13A, RPL14, RPL17, RPL18, RPL18A, RPL19, RPL21, RPL22, RPL23, RPL23A, RPL24, RPL26, RPL27, RPL27A, RPL28, RPL29, RPL3, RPL30, RPL31, RPL32, RPL34, RPL35, RPL36, RPL36A, RPL4, RPL5, RPL6, RPL7, RPL7A, RPL8, RPL9, RPLP2, RPN1, RPN2, RPRD1B, RPS11, RPS12, RPS13, RPS14, RPS15, RPS15A, RPS16, RPS18, RPS19, RPS2, RPS20, RPS21, RPS23, RPS24, RPS25, RPS27L, RPS28, RPS3, RPS3A, RPS4X, RPS5, RPS6, RPS7, RPS8, RPS9, RRAS, RRBP1, RSU1, RTCB, RTN1, RTN4, RTRAF, RUVBL2, S100A10, S100A11, S100A6, S100B, SAE1, SAFB, SAMHD1, SART3, SASH1, SBDS, SCAMP3, SCARB2, SCCPDH, SCP2, SCRN1, SDC2, SDC4, SDF2L1, SDHA, SDHB, SEC13, SEC16A, SEC22B, SEC23A, SEC24B, SEC24C, SEC31A, SEC62, SELENOS, SEPTIN10, SEPTIN11, SEPTIN7, SEPTIN9, SERBP1, SERPINB1, SERPINB6, SERPINE2, SERPINH1, SET, SF1, SF3A1, SF3A3, SF3B1, SF3B2, SF3B3, SFPQ, SFXN1, SFXN3, SGTA, SH3BGRL, SH3BGRL3, SH3GL1, SH3GLB1, SH3PXD2A, SHMT2, SKIC3, SKP1, SLC25A13, SLC25A3, SLC25A5, SLC25A6, SLC27A1, SLC27A4, SLC3A2, SMARCC2, SMC1A, SMC2, SMC3, SMC4, SMS, SMTN, SNAP23, SNCA, SND1, SNRNP200, SNRNP70, SNRPA, SNRPD2, SNRPE, SNRPG, SNX1, SNX12, SNX3, SNX5, SNX6, SOD1, SOD2, SON, SORD, SPAG9, SPARC, SPCS2, SPR, SPTAN1, SPTBN1, SPTLC1, SQOR, SQSTM1, SRI, SRM, SRP14, SRP54, SRP72, SRPRB, SRRM2, SRSF1, SRSF3, SRSF7, SSB, SSBP1, SSR3, SSR4, STAM, STARD13, STAT1, STAU1, STIM1, STIP1, STK10, STMN1, STOM, STOML2, STRAP, STT3A, STX12, STX7, STXBP1, SUCLA2, SUCLG1, SUCLG2, SUGT1, SUMF2, SUN2, SUPT16H, SUPT6H, SURF4, SVIL, SYNCRIP, SYNM, TAB2, TACC1, TAGLN, TAGLN2, TALDO1, TAPBP, TARDBP, TARS1, TAX1BP3, TBCA, TCEA1, TCERG1, TCOF1, TCP1, TECR, TES, TFG, TFRC, TGFBI, TGM2, TGOLN2, THBS1, THBS2, THRAP3, THYN1, TIGAR, TIMP2, TIMP3, TJP1, TJP2, TKT, TLN1, TLN2, TMED10, TMED2, TMED9, TMEM109, TMEM245, TMEM43, TMOD2, TMOD3, TMPO, TMSB10, TMX1, TNPO1, TNS1, TNS3, TOLLIP, TOR1AIP1, TP53BP1, TP53I3, TPD52L2, TPI1, TPM1, TPM3, TPM4, TPP1, TPP2, TPR, TPT1, TRIM28, TRIP11, TRIP12, TSC22D1, TSLIG3B, TTN, TUBA1B, TUBA1C, TUBB, TUBB2A, TUBB2B, TUBB3, TUBB4A, TUBB4B, TUBB6, TUFM, TWF1, TWF2, TXLNA, TXN, TXNDC12, TXNDC17, TXNDC5, TXNL1, TXNRD1, TYMP, UACA, UBA1, UBA7, UBAP2, UBAP2L, UBE2L3, UBE2M, UBE2S, UBE2V2, UBL4A, UBR4, UBXN1, UBXN4, UCHL1, UCHL3, UGDH, UGGT1, UGP2, UPF1, UPP1, UQCRB, UQCRC1, UQCRC2, UROD, USO1, USP10, USP14, USP5, USP8, USP9X, UTRN, VAMP5, VAPA, VAPB, VARS1, VASP, VAT1, VBP1, VCL, VCP, VDAC1, VDAC2, VIM, VPS16, VPS26A, VPS28, VPS29, VPS35, VTA1, VTI1B, VWA1, WARS1, WASHC4, WDR1, WIPF1, WNK1, WWTR1, XRCC5, XRCC6, YARS1, YBX1, YTHDF2, YWHAB, YWHAE, YWHAG, YWHAH, YWHAQ, YWHAZ, ZC3HAV1, ZYX
Column: mmc1.xlsx-Proteins-Unnamed_2
Caption: Table S1 Proteins, phosphoproteins and corresponding peptides identified by LC-MS/MS in schwannoma and control cell lines

Genes (2292): AAGAB, AAK1, AAMP, ABCA1, ABCC1, ABCD3, ABCE1, ABCF1, ABI1, ABL2, ABLIM1, ABLIM3, ABR, ABRAXAS2, ACACA, ACAD11, ACAP2, ACBD3, ACBD6, ACIN1, ACLY, ACOT7, ACSL3, ACSS2, ACTB, ACTN1, ACTN4, ACTR10, ACTR3, ADARB1, ADD1, ADD3, ADISSP, ADNP, ADRM1, AEBP1, AFAP1, AFAP1L2, AFDN, AGA, AGPAT1, AGPS, AHCY, AHCYL1, AHCYL2, AHNAK, AHNAK2, AIDA, AIMP1, AIMP2, AK5, AKAP12, AKR7A2, AKT1, AKT2, AKT3, ALAD, ALDH1A1, ALDOA, ALKBH5, ALS2, AMPD2, ANAPC1, ANAPC4, ANAPC7, ANK1, ANK2, ANK3, ANKIB1, ANKRD26, ANKRD28, ANKRD52, ANKS1A, ANLN, ANO6, ANP32A, ANP32B, ANP32E, ANXA1, ANXA3, ANXA4, ANXA5, ANXA6, AP1B1, AP1G1, AP1M1, AP1S2, AP2A1, AP2A2, AP2B1, AP2M1, AP2S1, AP3B1, AP3D1, AP3M1, AP3S1, AP3S2, API5, APIP, APOBEC3C, APOE, APP, APPL1, ARAF, ARAP1, ARAP3, ARCN1, ARF4, ARFGAP1, ARFGAP2, ARFGAP3, ARFGEF1, ARFGEF2, ARFIP1, ARHGAP1, ARHGAP10, ARHGAP12, ARHGAP17, ARHGAP18, ARHGAP24, ARHGAP29, ARHGAP35, ARHGAP5, ARHGDIA, ARHGEF1, ARHGEF10, ARHGEF10L, ARHGEF12, ARHGEF17, ARHGEF2, ARHGEF40, ARHGEF5, ARHGEF7, ARIH1, ARIH2, ARL2, ARL3, ARL6IP1, ARL6IP5, ARMC9, ARMCX3, ARMH3, ARPC1B, ARPC3, ARSA, ARSB, ASAH1, ASAP1, ASAP2, ASCC2, ASCC3, ASH2L, ASPH, ATAT1, ATG13, ATG2A, ATG2B, ATG3, ATG4B, ATG7, ATIC, ATL1, ATL3, ATP13A1, ATP1A1, ATP1B3, ATP2A2, ATP2B4, ATP5F1A, ATP5F1B, ATP5F1C, ATP5IF1, ATP5PB, ATP5PO, ATP6AP2, ATP6V1A, ATP6V1D, ATP6V1E1, ATP6V1G1, ATPAF2, ATXN2, ATXN2L, B2M, BABAM1, BABAM2, BAD, BAG2, BAG3, BAIAP2, BAIAP2L1, BANF1, BAZ1B, BCAP29, BCAP31, BCAS3, BCCIP, BCKDHA, BCKDHB, BCKDK, BCL2L13, BCLAF1, BCR, BICC1, BICD1, BICD2, BIN1, BIRC6, BLOC1S1, BLOC1S2, BLTP3B, BMP2K, BORCS6, BRCC3, BRI3BP, BRIX1, BRK1, BSDC1, BSG, BTF3, BTF3L4, BYSL, BZW1, BZW2, C11orf96, C17orf75, C1QBP, C1orf198, C2CD5, C9orf85, CAD, CADM4, CALD1, CALML5, CALR, CALU, CAMK2D, CAMSAP2, CAND1, CANX, CAP1, CAP2, CAPN2, CAPNS1, CAPRIN1, CAPZA1, CAPZA2, CAPZB, CARHSP1, CARMIL1, CASP14, CASP3, CASP7, CAST, CAVIN1, CAVIN3, CBFB, CBL, CBR1, CBX1, CBX3, CBX5, CC2D1A, CC2D1B, CCAR1, CCAR2, CCDC12, CCDC25, CCDC43, CCDC47, CCDC6, CCDC86, CCDC88A, CCDC9, CCDC9B, CCNB1, CCND1, CCNDBP1, CCNH, CCNK, CCT2, CCT3, CCT4, CCT5, CCT6A, CCT7, CCT8, CD151, CD276, CD2AP, CD2BP2, CD44, CD74, CD9, CDC123, CDC27, CDC34, CDC37, CDC40, CDC42, CDC42BPB, CDC42EP1, CDC42EP4, CDH19, CDH2, CDH6, CDIPT, CDK1, CDK16, CDK18, CDK2, CDK4, CDK7, CDKN1A, CDKN2AIP, CDS2, CDV3, CEBPZ, CENPA, CENPF, CEP170, CERT1, CFAP410, CFAP44, CFDP1, CFL1, CFL2, CHAF1B, CHD3, CHD4, CHLSN, CHMP2B, CHMP3, CHMP4A, CHMP4B, CHMP5, CHMP7, CIAO1, CKAP2L, CKAP4, CKAP5, CLASP1, CLASP2, CLCN7, CLIC1, CLIC4, CLINT1, CLIP1, CLIP2, CLMN, CLN5, CLNS1A, CLPTM1, CLTC, CMAS, CMPK1, CMTR1, CNBP, CNKSR2, CNN3, CNOT1, CNOT10, CNOT12, CNOT4, CNOT9, CNP, CNPY2, CNPY3, CNPY4, CNTNAP1, COASY, COBLL1, COL18A1, COMMD3, COMT, COPA, COPB1, COPB2, COPE, COPG1, COPS2, COPS3, COPS4, COPS5, COPS6, COPS7A, COPS7B, COPS8, COPZ1, CORO1B, CORO1C, CORO7, COTL1, CPD, CPNE7, CPSF1, CPSF2, CPSF6, CPSF7, CPT1A, CRACR2A, CRBN, CREG1, CRELD1, CRIP2, CRK, CRKL, CRTAP, CRYAB, CSDE1, CSE1L, CSNK1D, CSNK1E, CSNK2A2, CSNK2B, CSPG4, CSRP1, CSTA, CSTF1, CSTF3, CTBP1, CTBP2, CTCF, CTIF, CTNNA1, CTNNA2, CTNNAL1, CTNNB1, CTNNBL1, CTNND1, CTPS1, CTPS2, CTSA, CTSB, CTSC, CTSD, CTSL, CTSZ, CTTN, CTTNBP2NL, CUL4B, CUL7, CUTA, CWC15, CYB5R3, CYFIP1, CYFIP2, CYGB, CYLD, CYP51A1, DAB2, DAB2IP, DAD1, DAG1, DAP, DBN1, DBNL, DBR1, DCBLD2, DCD, DCK, DCTN2, DCTN3, DCTN4, DDB1, DDB2, DDOST, DDRGK1, DDX17, DDX21, DDX23, DDX24, DDX27, DDX42, DDX46, DDX5, DDX50, DDX55, DEGS1, DEK, DENND4C, DEPTOR, DFFA, DGKQ, DGKZ, DHCR24, DHCR7, DHRS3, DHRS7, DHX15, DHX16, DHX29, DHX30, DHX32, DHX37, DHX38, DHX57, DHX9, DIABLO, DIAPH1, DICER1, DIP2A, DIP2B, DIP2C, DIRAS2, DIS3L2, DKC1, DKK3, DLG1, DLGAP4, DMD, DMTN, DMWD, DMXL1, DMXL2, DNAJA1, DNAJA2, DNAJA3, DNAJB1, DNAJB11, DNAJB2, DNAJB4, DNAJC1, DNAJC13, DNAJC17, DNAJC2, DNAJC21, DNAJC6, DNAJC8, DNASE2, DNM1L, DNM2, DNM3, DNMT1, DNPEP, DOCK1, DOCK10, DOCK11, DOCK5, DOCK6, DOCK7, DOK1, DPM1, DPP7, DPYSL2, DPYSL3, DR1, DRAP1, DRC7, DRG1, DRG2, DSC1, DSG1, DSP, DST, DSTN, DSTYK, DTD1, DTX3L, DUT, DYNC1H1, DYNC1I2, DYNC1LI1, DYNC1LI2, DYNLL1, DYNLT1, DYNLT3, EBNA1BP2, EDC3, EDC4, EDF1, EEA1, EEF1B2, EEF1D, EEF1G, EEF2, EEIG1, EFTUD2, EGFL8, EHBP1, EHBP1L1, EHD1, EHD2, EIF1AX, EIF2A, EIF2AK2, EIF2AK4, EIF2B3, EIF2B5, EIF2S1, EIF2S2, EIF3A, EIF3B, EIF3D, EIF3E, EIF3F, EIF3G, EIF3I, EIF3J, EIF3K, EIF3M, EIF4A1, EIF4A2, EIF4B, EIF4E, EIF4E2, EIF4G1, EIF4G2, EIF4G3, EIF4H, EIF5, EIF5B, EIF6, EIPR1, ELAC2, ELMO2, ELOB, ELOC, ELOVL1, ELP1, ELP2, EMC1, EMC2, EMC4, EMC7, EMC8, EMD, EML1, EML3, EML4, ENAH, ENDOD1, ENG, ENO1, ENO2, EPB41L1, EPB41L2, EPHA2, EPHX1, EPN1, EPN2, EPRS1, EPS15, EPS15L1, EPS8, EPS8L2, ERBIN, ERC1, ERCC6, ERGIC1, ERO1A, ERP29, ERP44, ESYT1, ESYT2, ETHE1, EXOC1, EXOC2, EXOC3, EXOC4, EXOC5, EXOC7, EXOSC2, EXOSC4, EXOSC5, EXOSC6, EXOSC7, EXOSC8, EXOSC9, EZR, F11R, FADS2, FADS3, FAF1, FAM111A, FAM120A, FAM50A, FAM91A1, FARP1, FARP2, FASN, FBLN2, FCHO2, FERMT2, FERMT3, FGD4, FHIP2A, FHL1, FHL2, FHOD1, FIP1L1, FKBP15, FKBP4, FKBP8, FLG, FLG2, FLII, FLNA, FLNB, FLNC, FMNL2, FN1, FNBP1, FNDC3A, FNDC3B, FNTA, FOCAD, FOSL2, FRMD5, FRMD6, FRMD8, FTH1, FTSJ3, FUCA1, FXR1, FXR2, FYCO1, G3BP1, G3BP2, G6PD, GAA, GABARAP, GAK, GALNS, GALNT1, GALNT2, GANAB, GAPDH, GAPVD1, GAR1, GAS7, GATAD2A, GATM, GBE1, GBF1, GBP1, GCC1, GDAP1, GDI2, GEMIN5, GET3, GET4, GFPT1, GGCT, GGCX, GGH, GIGYF1, GIGYF2, GINS1, GINS4, GIPC1, GIT1, GLA, GLB1, GLG1, GLO1, GLRX3, GLYR1, GMDS, GMFB, GMPR2, GNL1, GNL3, GNPDA1, GNS, GOLGA1, GOLGA2, GOLGA3, GOLGA5, GOLT1B, GOPC, GORASP2, GPAA1, GPATCH11, GPC1, GPHN, GPS1, GPX4, GPX8, GREM1, GSK3A, GSK3B, GSTK1, GSTM3, GSTO1, GSTP1, GTF2E1, GTF2F2, GTF2I, GTF3C1, GTF3C2, GTF3C5, GTPBP1, GULP1, GUSB, GYS1, GZF1, H1-2, H1-4, H1-5, H4C1, HABP4, HACD3, HACL2, HADHA, HADHB, HBA1, HBS1L, HDAC1, HDAC2, HDAC6, HDGF, HDLBP, HEATR3, HEATR5A, HEATR5B, HECTD1, HECTD4, HELZ, HERC1, HEXA, HEXB, HGS, HIP1, HLA-A, HLA-B, HLA-C, HLA-DRA, HLA-DRB1, HM13, HMGA1, HMGA2, HMGB2, HMGB3, HMGCL, HMGN1, HNRNPA2B1, HNRNPA3, HNRNPAB, HNRNPC, HNRNPD, HNRNPDL, HNRNPF, HNRNPH1, HNRNPH2, HNRNPK, HNRNPLL, HNRNPM, HNRNPU, HNRNPUL1, HOMER3, HOOK3, HP1BP3, HPS3, HPS5, HS1BP3, HSD17B12, HSD17B4, HSP90AA1, HSP90B1, HSPA12A, HSPA1A, HSPA2, HSPA4, HSPA5, HSPA8, HSPA9, HSPB1, HSPB6, HSPB8, HSPD1, HSPG2, HSPH1, HTT, HUWE1, HYOU1, IARS1, IBTK, IFI16, IFIT1, IFIT2, IFIT3, IFIT5, IGBP1, IGF2BP1, IGF2BP2, IGF2BP3, IGF2R, IGFBP1, IGFBP3, IGFBP5, IK, IKBIP, IL1A, ILF2, ILF3, ILK, ILKAP, IMP3, IMPDH2, INF2, INPP4A, INPP5F, INPPL1, INTS14, INTS3, IPO4, IPO5, IPO7, IPO9, IQGAP1, IREB2, IRF2BP1, IRF2BP2, IRF2BPL, IRF3, IRF9, ISOC2, IST1, ISY1, ITCH, ITGA3, ITGA6, ITGAV, ITGB1, ITGB8, ITPR1, ITPR3, ITSN1, ITSN2, IVNS1ABP, JAGN1, JPT1, JUN, JUND, JUP, KANK2, KBTBD7, KCTD10, KCTD12, KCTD5, KDM1A, KDM2A, KDM4B, KDSR, KIF13A, KIF13B, KIF14, KIF16B, KIF1A, KIF1B, KIF1C, KIF2A, KIF5B, KLC1, KLC2, KLC4, KLHL22, KPNA1, KPNA3, KPNA4, KPNB1, KPRP, KRT1, KRT2, KRT9, KTN1, L1CAM, LACTB, LAGE3, LARP1, LARP4, LARP4B, LARP6, LARP7, LARS1, LAS1L, LASP1, LBR, LCLAT1, LCMT1, LCP1, LDHA, LDHB, LDLRAP1, LEMD2, LETM1, LGALS1, LGMN, LIMA1, LIMCH1, LIMD1, LIMK2, LIMS1, LIMS2, LIN7C, LIPA, LLGL1, LMAN1, LMAN2, LMF2, LMNB1, LMNB2, LMO7, LMOD1, LONP1, LPCAT2, LPIN1, LPP, LRBA, LRCH3, LRMDA, LRP1, LRPAP1, LRPPRC, LRRC47, LRRC59, LRRFIP1, LRRFIP2, LRWD1, LSG1, LSM12, LSM14A, LSP1, LTV1, LUC7L, LUC7L2, LUC7L3, LUZP1, LYAR, LYST, M6PR, MACF1, MADD, MAGED2, MAGOHB, MAGT1, MAN2B1, MAN2B2, MANBA, MAP1A, MAP1B, MAP1S, MAP2K1, MAP2K2, MAP3K4, MAP4, MAP4K3, MAP4K4, MAP4K5, MAP7D1, MAPK1, MAPK14, MAPK3, MAPKAPK2, MAPRE1, MAPRE2, MAPRE3, MARCKS, MARCKSL1, MARK2, MARK3, MATR3, MBOAT7, MBP, MCAM, MCM2, MCM3, MCM4, MCM6, MCTS1, MDH1, MDH2, ME2, MECP2, MEDAG, MESD, MFF, MFGE8, MICAL1, MICAL2, MICAL3, MICALL1, MICALL2, MID1, MIF4GD, MINDY2, MINK1, MLEC, MLIP, MMP14, MOB1B, MOB2, MOB4, MON2, MOSPD2, MPDU1, MPDZ, MPRIP, MPST, MPZ, MRC2, MRE11, MRFAP1, MRPS14, MRPS16, MRPS17, MRPS22, MRPS23, MRPS24, MRPS25, MRPS26, MRPS31, MRPS34, MRTO4, MSH6, MSI1, MSI2, MSN, MTDH, MTM1, MTMR10, MTMR2, MTMR6, MTOR, MTPN, MTRES1, MTREX, MVB12A, MVD, MVP, MYBBP1A, MYEF2, MYG1, MYH10, MYH11, MYH9, MYL6, MYL9, MYLK, MYO18A, MYO1B, MYO1C, MYO1E, MYO5A, MYO6, MYO9B, MYOF, NAA10, NAA15, NAA30, NAA50, NAAA, NAB2, NACA, NAGA, NAGK, NAGLU, NANS, NAP1L1, NAP1L4, NAPA, NAPG, NASP, NAT14, NAV1, NBEAL1, NCAPD2, NCAPG, NCBP1, NCBP2, NCEH1, NCK1, NCK2, NCKAP1, NCKIPSD, NCOA5, NCOA7, NDE1, NDRG1, NDRG3, NDRG4, NEDD1, NEDD4L, NEK9, NELFA, NELFB, NELFCD, NELFE, NEMF, NES, NEU1, NEXN, NF1, NF2, NFATC4, NFIC, NFKB1, NFKB2, NGFR, NHERF1, NHERF2, NHP2, NIBAN1, NIBAN2, NID2, NIP7, NIPSNAP1, NIPSNAP2, NIPSNAP3A, NISCH, NKIRAS2, NMD3, NMNAT1, NMT1, NMT2, NNMT, NOAZFP, NOB1, NOC2L, NOC3L, NOC4L, NOL10, NOL9, NONO, NOP2, NOP56, NOP58, NPC2, NPLOC4, NPM1, NPM3, NRBP1, NRCAM, NRDC, NRP2, NSFL1C, NSUN2, NT5C2, NTN4, NUCB1, NUCB2, NUCKS1, NUCLEOLIN, NUDC, NUDT2, NUDT21, NUDT3, NUFIP2, NUMB, NUMBL, NUP107, NUP133, NUP153, NUP160, NUP205, NUP214, NUP37, NUP88, NUP93, NUP98, NXF1, OAS2, OAT, OGA, OGFR, OPA3, OPTN, OSBP, OSBPL10, OSBPL11, OSBPL3, OSBPL8, OSBPL9, OSGEP, OSTF1, OTUB1, OTUD7B, OXCT1, OXR1, OXSR1, OXTR, P3H1, P3H3, P3H4, P4HA1, P4HA2, P4HB, PA2G4, PABPN1, PACS1, PACS2, PACSIN2, PACSIN3, PAFAH1B1, PAICS, PAK2, PAK4, PALLD, PALM2AKAP2, PALMD, PALS1, PANK2, PANK4, PAPOLA, PARG, PARK7, PARN, PARP1, PARVA, PARVB, PAWR, PAXX, PBDC1, PBRM1, PBXIP1, PCBP1, PCBP2, PCBP4, PCDH1, PCNP, PCNT, PCYT1A, PDAP1, PDCD10, PDCD11, PDCD4, PDCD5, PDCD6, PDCL, PDCL3, PDE1C, PDE3A, PDE6D, PDGFRB, PDHA1, PDHB, PDIA3, PDIA4, PDIA6, PDLIM2, PDLIM4, PDLIM5, PDLIM7, PDS5B, PDXDC1, PDZD8, PDZRN3, PEA15, PEBP1, PEDS1, PELO, PES1, PEX11B, PEX5L, PFDN2, PFKFB2, PFKFB3, PFKL, PFKM, PFKP, PFN1, PGAM1, PGBD3, PGD, PGK1, PGRMC1, PGRMC2, PHAF1, PHETA2, PHF2, PHF5A, PHF6, PHKB, PHLDA2, PHLDB1, PHLDB2, PI4K2A, PI4KA, PI4KB, PIEZO2, PIH1D1, PIK3C2A, PIK3R4, PIKFYVE, PIP, PIP4K2B, PIP4K2C, PIP5K1C, PITHD1, PITPNB, PITPNM1, PKD1, PKD2, PKM, PKN1, PKN2, PLA2G15, PLA2G4A, PLBD2, PLCB1, PLCB3, PLCD1, PLCG1, PLCL1, PLEC, PLEKHA2, PLEKHA3, PLEKHA5, PLEKHF1, PLEKHF2, PLEKHO2, PLOD1, PLP1, PLP2, PLS3, PLXNB3, PML, PNKP, PNPLA6, POGZ, POLA1, POLE3, POLR1A, POLR1B, POLR1F, POLR2A, POLR2B, POLR2C, POLR2E, POLR2H, POLR3G, POP1, POP7, PPA1, PPA2, PPAN, PPFIA1, PPFIBP1, PPIA, PPIB, PPIL1, PPIL3, PPIL4, PPIP5K2, PPM1F, PPM1G, PPM1H, PPME1, PPP1CA, PPP1CB, PPP1CC, PPP1R11, PPP1R12A, PPP1R12B, PPP1R12C, PPP1R13L, PPP1R14A, PPP1R18, PPP1R3D, PPP1R7, PPP1R9B, PPP2R1A, PPP2R5B, PPP2R5E, PPP4C, PPP4R1, PPP4R2, PPP4R3A, PPP6C, PPP6R1, PPP6R3, PPT1, PPT2, PRAF2, PRCC, PRCP, PRDX1, PRDX2, PRDX3, PRDX4, PRDX6, PREX1, PRKAA1, PRKAB1, PRKAB2, PRKACB, PRKAG1, PRKAG2, PRKAR1A, PRKAR2A, PRKAR2B, PRKCA, PRKCD, PRKCI, PRKCSH, PRKD1, PRKDC, PRKG1, PRKRA, PRMT3, PRMT5, PRPF3, PRPF31, PRPF40A, PRPF6, PRPF8, PRPSAP1, PRPSAP2, PRRC1, PRRC2A, PRRC2B, PRRC2C, PRRX1, PRUNE2, PRXL2A, PSAP, PSIP1, PSMA1, PSMA2, PSMA3, PSMA4, PSMA5, PSMA6, PSMA7, PSMB1, PSMB10, PSMB2, PSMB3, PSMB4, PSMB5, PSMB6, PSMB7, PSMB8, PSMB9, PSMC1, PSMC2, PSMC3, PSMC4, PSMC5, PSMC6, PSMD1, PSMD10, PSMD11, PSMD12, PSMD13, PSMD14, PSMD2, PSMD3, PSMD5, PSMD6, PSMD7, PSMD8, PSMD9, PSME1, PSME2, PSME3, PSMF1, PSMG1, PSMG2, PSPC1, PTCD3, PTEN, PTGES3, PTGIS, PTK2, PTMA, PTMS, PTPN11, PTPN12, PTPN14, PTPN23, PTPN6, PUF60, PUM1, PURA, PURB, PUS1, PWP1, PWP2, PXN, PYGB, PYGL, QRICH1, RAB10, RAB11FIP5, RAB12, RAB13, RAB14, RAB18, RAB1A, RAB21, RAB22A, RAB23, RAB28, RAB2A, RAB33B, RAB34, RAB3B, RAB3GAP1, RAB3GAP2, RAB5C, RAB6A, RAB7A, RAB8B, RAB9A, RABAC1, RABEP1, RABEP2, RABGAP1, RABGAP1L, RACK1, RAD23A, RAF1, RAI14, RALA, RALB, RALY, RAN, RANBP1, RANBP2, RANBP3, RANGAP1, RAP1B, RAPGEF2, RAPH1, RARS1, RASA3, RASAL2, RASSF8, RAVER1, RB1, RBBP4, RBBP7, RBM10, RBM12, RBM12B, RBM14, RBM15, RBM19, RBM26, RBM28, RBM39, RBM4, RBM4B, RBM8A, RBMS1, RBMS2, RBMX, RBMXL1, RCAN1, RCC1, RCC2, RCN1, RCN2, RCN3, RDH11, RDX, RECQL, REEP3, REEP5, RELCH, REM1, RER1, RFC2, RFC4, RHBDF1, RHOA, RHOG, RIC1, RIC8A, RICTOR, RILPL1, RING1, RIOK2, RIOK3, RIPOR1, RMC1, RND3, RNF14, RNF181, RNF20, RNF213, RNF34, RNF40, RNH1, RNPEP, ROCK1, ROCK2, ROGDI, RPAP3, RPL10, RPL10A, RPL11, RPL12, RPL13, RPL14, RPL15, RPL17, RPL18, RPL18A, RPL19, RPL21, RPL22, RPL22L1, RPL23, RPL24, RPL27A, RPL28, RPL3, RPL31, RPL34, RPL37, RPL4, RPL5, RPL6, RPL7, RPL7A, RPL9, RPLP1, RPLP2, RPN1, RPN2, RPRD1A, RPRD1B, RPS11, RPS13, RPS14, RPS16, RPS18, RPS2, RPS20, RPS23, RPS24, RPS3, RPS3A, RPS5, RPS6, RPS6KA1, RPS6KA3, RPS6KC1, RPS7, RPS8, RPS9, RPTOR, RRAGA, RRAGB, RRAS, RRAS2, RRBP1, RRM2, RRN3, RRP1, RRP12, RRP9, RSL1D1, RSU1, RTKN, RTN1, RTN2, RTN3, RTN4, RTRAF, RUNX1, RUVBL1, RUVBL2, RWDD4, S100A13, S100A16, S100A8, S100A9, SACM1L, SAE1, SAFB, SAFB2, SAMD4A, SAMD4B, SAMHD1, SART1, SART3, SASH1, SBDS, SBF1, SBNO1, SCARB2, SCD, SCLY, SCPEP1, SCYL1, SDF2, SDF2L1, SDF4, SEC13, SEC16A, SEC22B, SEC23A, SEC24B, SEC31A, SEC61A1, SEC61B, SEC62, SEC63, SEMA3B, SEPTIN10, SEPTIN11, SEPTIN5, SEPTIN8, SEPTIN9, SERBP1, SERF2, SERPINB8, SERPINH1, SESN3, SET, SETD7, SF1, SF3A1, SF3A2, SF3A3, SF3B1, SF3B2, SF3B3, SF3B6, SFPQ, SGPL1, SGTA, SH3BP1, SH3BP4, SH3BP5, SH3GL1, SH3KBP1, SH3PXD2A, SH3PXD2B, SHFL, SHTN1, SIAE, SIN3A, SIPA1, SIPA1L3, SIRT2, SKIC2, SKIC3, SKIC8, SKP1, SLC16A1, SLC25A3, SLC27A1, SLC27A4, SLC33A1, SLC39A14, SLC3A2, SLC4A1AP, SLK, SLTM, SLU7, SMAD2, SMAD3, SMAP2, SMARCA1, SMARCA4, SMARCA5, SMARCAL1, SMARCC2, SMC1A, SMC2, SMC3, SMC4, SMG1, SMG8, SMG9, SMIM13, SMPD1, SMTN, SMYD5, SNAPIN, SNCA, SND1, SNRNP200, SNRNP27, SNRNP70, SNRPA, SNRPD1, SNRPD2, SNRPD3, SNRPE, SNRPF, SNTA1, SNTB1, SNTB2, SNW1, SNX1, SNX11, SNX12, SNX17, SNX18, SNX2, SNX24, SNX33, SNX5, SNX6, SNX9, SOD2, SORBS1, SORBS2, SORBS3, SOS1, SOX10, SP100, SPAG9, SPARC, SPATS2, SPATS2L, SPC24, SPC25, SPCS2, SPCS3, SPECC1L, SPG21, SPHK2, SPIRE1, SPTAN1, SPTBN1, SPTLC1, SQOR, SQSTM1, SRBD1, SRC, SRFBP1, SRGAP2, SRP68, SRP72, SRPK1, SRPK2, SRPRA, SRPRB, SRRT, SRSF1, SRSF3, SRSF4, SRSF6, SRSF7, SRSF9, SSB, SSBP1, SSH1, SSH3, SSR1, SSR3, SSR4, SSRP1, STAG2, STAM, STAM2, STARD10, STARD13, STAT1, STAT3, STAU1, STC2, STIM1, STIP1, STK10, STK24, STK26, STK3, STK39, STMN1, STRAP, STRN, STRN3, STT3A, STT3B, STUB1, STX12, STX4, STX7, STXBP5, SUB1, SUMO1, SUMO2, SUPT16H, SUPT4H1, SUPT5H, SUPT6H, SURF4, SVIL, SWAP70, SYAP1, SYDE1, SYMPK, SYNC, SYNCRIP, SYNJ1, SYNJ2, SYNPO, SYNPO2, SYTL2, TAB1, TAB2, TAGLN, TALDO1, TAMALIN, TANC1, TANC2, TAOK1, TAP1, TARS1, TBC1D10A, TBC1D10B, TBC1D15, TBC1D2, TBC1D22A, TBC1D23, TBC1D2B, TBC1D5, TBC1D8B, TBC1D9B, TBK1, TCEA1, TCEAL4, TCHH, TCP1, TCP11L1, TECPR2, TECR, TERF2IP, TES, TEX264, TFG, TFRC, TGFB1I1, TGM2, TGOLN2, THBS1, THOC2, THOC7, THRAP3, THUMPD1, TIMP3, TJP1, TJP2, TLE3, TLN1, TLN2, TM9SF2, TM9SF4, TMA16, TMCO1, TMED10, TMED2, TMED4, TMED5, TMED7, TMED8, TMED9, TMEM109, TMEM165, TMEM33, TMEM43, TMEM87A, TMOD2, TMOD3, TMPO, TMX1, TMX2, TMX3, TNPO1, TNS1, TNS2, TNS3, TOLLIP, TOMM70, TOP1, TOP2A, TOP2B, TOR1AIP1, TP53BP2, TP53I11, TPD52, TPD52L2, TPI1, TPM1, TPM2, TPM3, TPM4, TPMT, TPP1, TPP2, TPPP, TPT1, TRA2A, TRA2B, TRAF1, TRAP1, TRAPPC10, TRAPPC11, TRAPPC3, TRAPPC4, TRAPPC6B, TRAPPC8, TRAPPC9, TRIM2, TRIM21, TRIM25, TRIM26, TRIM28, TRIM3, TRIM56, TRIO, TRIP10, TRIP12, TRIR, TRMT1, TRPT1, TSC2, TSC22D1, TSG101, TSR1, TTC1, TTC28, TTC4, TTN, TUBA1B, TUBA1C, TUBA4A, TUBB, TUBB2A, TUBB2B, TUBB3, TUBB4A, TUBB4B, TUBB6, TUBGCP2, TUFM, TUT7, TWF1, TWF2, TXLNA, TXN, TXNDC12, TXNDC5, TXNDC9, TXNL1, TXNRD1, U2AF1, U2AF2, UACA, UBA1, UBA2, UBA6, UBAP2L, UBE2E1, UBE2H, UBE2M, UBE2O, UBE2Q1, UBE2R2, UBE2Z, UBE3C, UBE4A, UBE4B, UBL4A, UBL7, UBR1, UBR3, UBR4, UBXN1, UBXN7, UCHL1, UCHL3, UCK2, UFD1, UFL1, UGGT1, UGP2, UHRF1, UNC119, UNC119B, UNC45A, UPF1, UPF2, USO1, USP10, USP11, USP14, USP15, USP24, USP39, USP4, USP47, USP48, USP5, USP53, USP7, USP8, USP9X, USP9Y, UTP20, UTP25, UTRN, VAMP4, VAMP5, VAPA, VAPB, VARS1, VASP, VAT1, VAT1L, VAV2, VCL, VCP, VCPIP1, VIM, VPS16, VPS18, VPS25, VPS26A, VPS26C, VPS28, VPS29, VPS33B, VPS35, VPS35L, VPS41, VPS4A, VPS4B, VPS51, VPS52, VPS53, VPS8, VTI1B, WAPL, WARS1, WASF2, WASHC4, WASHC5, WASL, WDFY3, WDHD1, WDR1, WDR11, WDR13, WDR18, WDR20, WDR44, WDR45, WDR47, WDR55, WDR6, WDR7, WDR77, WNK1, XIRP2, XRCC1, XRCC4, XRCC5, XRCC6, XRN1, XRN2, YAF2, YAP1, YBX1, YBX3, YIF1A, YIF1B, YLPM1, YPEL5, YRDC, YTHDC2, YWHAB, YWHAE, YWHAG, YWHAH, YWHAQ, YWHAZ, YY1, ZC3H15, ZC3HAV1, ZC3HC1, ZCRB1, ZDHHC5, ZEB2, ZFR, ZFYVE16, ZNF185, ZNF326, ZNF428, ZNF622, ZNF638, ZNF787, ZNFX1, ZYX, ZZEF1
Column: mmc1.xlsx-Phosphoproteins-Unnamed_2
Caption: Table S1 Proteins, phosphoproteins and corresponding peptides identified by LC-MS/MS in schwannoma and control cell lines

Genes (221): ACLY, ACSS2, ACTR3, AFAP1L2, AGA, AHCY, AIMP2, ALKBH5, ANP32B, ANXA5, ANXA6, AP1B1, AP1M1, AP2A1, AP2A2, AP2B1, ARFGAP1, ARSA, ATG4B, ATG7, ATP6V1G1, BAG3, BAG6, CALD1, CAMK2D, CAP1, CBX5, CD74, CEP170, CHMP2B, CLASP1, CLASP2, CORO1B, CORO1C, CRYAB, CTPS1, CTSD, CUTA, CYP51A1, DFFA, DKK3, DNAJB4, DNPH1, DSP, DYNC1LI2, EIF2B3, EIF2S1, EIF2S3, EIF4A1, EIF4E, ELOB, ELOC, ENO1, EPS8, EPS8L2, ESYT1, EXOSC6, EXOSC7, EZR, FLNA, FLNB, FLNC, GNB1, GNL1, GSK3B, GUSB, H1-2, HDAC1, HDAC2, HLA-B, HLA-DRA, HMGA1, HMGB1, HMGB2, HNRNPC, HSPA1A, HSPB8, ILK, INPP4A, IPO5, JPT1, KCTD10, KIF13B, KLC1, LASP1, LDLRAP1, LIN7C, LMAN1, LMOD1, LRRC59, LSM14A, MAP1A, MAP1B, MAP2K1, MAP2K2, MAPKAPK2, MEF2A, MICAL1, MIF4GD, MINK1, MOB4, MVD, MYH10, MYL9, MYO9B, NAA30, NAP1L1, NAPA, NCK1, NDE1, NDRG3, NELFA, NEXN, NFKB1, NPC2, NT5C2, NUCB2, NUP214, OAT, P4HA2, PACS1, PACSIN2, PACSIN3, PALLD, PAPOLA, PAWR, PCYT1A, PDCD4, PDCL, PDE1C, PDIA4, PDLIM2, PDLIM5, PDLIM7, PDZRN3, PFKL, PLCB3, PLEC, PLEKHO2, PPIL4, PPP1CA, PPP1R14A, PRKDC, PSAP, PSMA7, PSMB7, PSMB8, PSME3IP1, PSMG1, PWP1, RAB18, RAB23, RALY, RANBP2, RAPH1, RBM14, RBM15, RCAN1, RCC2, RCN2, RND3, ROCK1, RPLP2, RPN1, RPS3A, RRAS2, RSU1, RUNX1, SAE1, SAFB, SAMHD1, SCAF8, SCYL1, SET, SGTA, SHTN1, SKIC8, SMPD1, SMTN, SNRPD2, SNRPN, SORBS2, SPAG9, SSR3, STAT1, SYNC, SYNPO, TAGLN, TALDO1, TCHH, TFRC, TGFB1I1, THRAP3, TMED10, TMPO, TNS3, TPD52L2, TPI1, TRIO, TUBA4A, TUBB3, TUFM, U2AF2, UBAP2L, UBE2H, UBXN1, UFL1, USP7, VARS1, VAV2, VCL, VIM, VPS18, VPS29, WASHC4, WNK1, XRCC1, XRCC6, YAP1, YTHDC2, ZYX
Column: mmc3.xlsx-Sheet1-Unnamed_1
Caption: over 1 and 101 phospho-proteins were significantly downregulated with a Log2FC < − 1 (**Table S3**)  Table S3Phosphoproteins significantly differentially expressed in primary schwannoma vs. Schwann cells

Paper: PMC5474504 (part 2 of 3)
